Source: Rummagene, which extracts columns of genes from supplementary tables. Genes are given as human symbols even where the study used another organism, and not in the table's order.

Genes (10): CEBPA, CEBPB, DUX4, EHF, HOXA5, INSM1, JUN, NR2C2, ZNF263, ZNF354C
Column: animals-10-00089.nxml--Model_ID
Caption: as those for insulinoma-associated protein 1 (INSM1), homebox (HOXA5), and double homeobox 4 (DUX4) (**Table 3**)  Transcriptional factor binding prediction in the PDGF-D promoter region with mutation at g.3852134 C > TMA0484.1INSM1NR2C2ZNF263Nkx2-5En1HOXA5ZNF354CDUX4HltfSpi1CEBPBEHFMA0155.1Prrx2CEBPAJUN

Paper: PMC7022463
